Source: Rummagene, which extracts columns of genes from supplementary tables. Genes are given as human symbols even where the study used another organism, and not in the table's order.

Genes (1208): AAK1, ABL1, ABL2, ACE, ACE2, ACKR5, ACP1, ACP2, ACP3, ACP4, ACP5, ACP6, ACR, ACVR1, ACVR1B, ACVR1C, ACVR2A, ACVR2B, ACVRL1, ADAM10, ADAM17, ADAM18, ADAM2, ADAM21, ADAM22, ADAM23, ADAM28, ADAM30, ADAM32, ADAM33, ADAM7, ADAM9, ADAMDEC1, ADAMTS12, ADAMTS13, ADAMTS14, ADAMTS16, ADAMTS17, ADAMTS20, ADAMTS3, ADAMTS4, ADAMTS8, ADAMTS9, ADAMTSL1, ADCK1, ADCK2, ADCK5, ADGRB1, ADGRE3, ADGRL4, ADK, ADPGK, ADRA1D, ADRA2A, ADRB2, AGK, AK1, AK2, AK3, AK5, AK7, AKT1, AKT2, AKT3, ALDH18A1, ALK, ALPG, ALPI, ALPK2, ALPK3, ALPL, ALPP, AMHR2, ANKK1, ANPEP, APAF1, ARAF, ASPRV1, ATG4A, ATG4C, ATG4D, ATM, ATP23, ATR, AURKA, AURKB, AURKC, AVPR1A, AXL, AZU1, BACE1, BACE2, BAP1, BCKDK, BCR, BDKRB2, BLK, BLMH, BMP2K, BMPR1A, BMPR1B, BMPR2, BMX, BPGM, BPNT1, BRAF, BRD2, BRD3, BRD4, BRDT, BRS3, BRSK2, BTK, BUB1, BUB1B, C1S, C5AR2, CALCR, CALM1, CALM2, CALM3, CAMK1, CAMK1D, CAMK1G, CAMK2A, CAMK2B, CAMK2D, CAMK2G, CAMK4, CAMKK1, CAMKK2, CAPN11, CAPN15, CAPN2, CAPN3, CAPN9, CAPNS1, CARD18, CASK, CASP1, CASP10, CASP14, CASP4, CASP7, CASP8, CASP9, CCR4, CDADC1, CDC14A, CDC14B, CDC25A, CDC25B, CDC25C, CDC42BPA, CDC42BPB, CDC42BPG, CDC7, CDK10, CDK11A, CDK11B, CDK12, CDK13, CDK14, CDK15, CDK16, CDK17, CDK18, CDK2, CDK20, CDK3, CDK4, CDK5, CDK5R1, CDK5R2, CDK6, CDK7, CDK8, CDK9, CDKL1, CDKL2, CDKL3, CDKL4, CDKL5, CDKN1A, CDKN1B, CDKN1C, CDKN2B, CDKN2C, CDKN2D, CDKN3, CELA1, CELA2A, CELA3A, CERK, CERT1, CFD, CFLAR, CHEK1, CHEK2, CHKA, CHKB, CHMP1A, CHUK, CIB2, CILK1, CILP, CIT, CKB, CKM, CKMT2, CKS1B, CKS2, CLK1, CLK2, CLK3, CLK4, CLPP, CLPX, CMA1, CMKLR1, CMPK1, CNDP1, CNDP2, CNR2, COASY, COMMD3, COQ8B, CORIN, CORO7, CPA1, CPA3, CPA5, CPB2, CPE, CPN1, CPNE3, CPVL, CPXM1, CPZ, CR1, CRIM1, CRKL, CSF1R, CSK, CSNK1A1, CSNK1A1L, CSNK1D, CSNK1E, CSNK1G1, CSNK1G2, CSNK1G3, CSNK2A1, CSNK2A2, CSNK2B, CTDP1, CTDSP1, CTDSP2, CTRC, CTSB, CTSC, CTSG, CTSH, CTSK, CTSO, CTSW, CXCR6, CYLD, CYSLTR1, DAPK1, DAPK2, DAPK3, DCK, DCLK1, DDR1, DDR2, DGKA, DGKB, DGKD, DGKG, DGKH, DGKI, DGKK, DGKQ, DGUOK, DHH, DLG1, DLG2, DLG3, DLG4, DLGAP5, DMPK, DOT1L, DPEP1, DPEP2, DPEP3, DPP10, DPP4, DPP6, DPP8, DTYMK, DUSP1, DUSP10, DUSP11, DUSP12, DUSP14, DUSP15, DUSP16, DUSP18, DUSP19, DUSP2, DUSP21, DUSP22, DUSP23, DUSP3, DUSP4, DUSP5, DUSP6, DUSP7, DUSP8, DUSP9, DYRK1A, DYRK1B, DYRK2, DYRK3, DYRK4, EDNRB, EEF2K, EFNA3, EFNA4, EFNA5, EFNB3, EGFR, EIF2AK1, EIF2AK2, EIF2AK3, EIF2AK4, ELANE, ELP1, ENPP7, EPHA1, EPHA2, EPHA3, EPHA4, EPHA5, EPHA6, EPHA7, EPHA8, EPHB1, EPHB2, EPHB3, EPHB4, EPHB6, EPM2A, ERBB2, ERBB3, ERBB4, ERN1, ERN2, ESPL1, ETNK1, EXOSC10, EYA1, EYA2, EYA3, EYA4, F10, F2, F2RL3, F9, FASTK, FBP1, FBP2, FCSK, FER, FES, FFAR1, FGFR1, FGFR2, FGFR3, FGFR4, FGFRL1, FGR, FLT1, FLT3, FLT4, FN3K, FN3KRP, FRK, FSHR, FURIN, FXN, FYN, FZD3, G6PC1, G6PC2, G6PC3, GAK, GALK1, GALK2, GCK, GGT5, GGTLC2, GK, GK2, GLP2R, GNE, GNRHR, GOLGA5, GPBAR1, GPR107, GPR142, GPR143, GPR156, GPR20, GPR42, GPR55, GPR78, GPRC6A, GRK2, GRK3, GRK4, GRK5, GRK6, GRK7, GRM3, GSK3A, GSK3B, GTF2H1, GUCY2C, GUCY2D, GUCY2F, GUK1, GZMA, GZMB, HABP2, HACD1, HACD2, HASPIN, HCAR3, HCK, HIPK1, HIPK2, HIPK3, HIPK4, HK1, HK2, HK3, HPR, HSPB8, HTR1A, HTR3A, HTRA1, HTRA2, HUNK, HUS1, IDE, IGBP1, IGF1R, IGF2R, IHH, IKBKB, IKBKE, IKBKG, ILK, ILKAP, IMPA1, IMPA2, INPP1, INPP4A, INPP4B, INPP5A, INPP5B, INPP5D, INPP5E, INPP5J, INPPL1, INSR, INSRR, IP6K1, IP6K2, IP6K3, IPMK, IRAK1, IRAK2, IRAK3, IRAK4, ITGA2B, ITK, ITPK1, ITPKA, ITPKB, ITPKC, JAK1, JAK2, JAK3, KCNH2, KCNH8, KDR, KEL, KHK, KIT, KLK11, KLK12, KLK13, KLK14, KLK15, KLK2, KLK5, KLK7, KLK8, KSR1, KSR2, LATS1, LATS2, LCK, LHPP, LIMK1, LIMK2, LMTK1, LMTK2, LMTK3, LONP1, LPAR3, LPAR6, LRRK1, LRRK2, LTK, LYN, MAGI1, MAGI3, MAK, MAP2K1, MAP2K2, MAP2K3, MAP2K4, MAP2K5, MAP2K6, MAP2K7, MAP3K1, MAP3K10, MAP3K11, MAP3K12, MAP3K13, MAP3K14, MAP3K15, MAP3K2, MAP3K20, MAP3K3, MAP3K4, MAP3K5, MAP3K6, MAP3K7, MAP3K8, MAP3K9, MAP4K1, MAP4K2, MAP4K3, MAP4K4, MAP4K5, MAPK1, MAPK10, MAPK11, MAPK12, MAPK13, MAPK14, MAPK15, MAPK3, MAPK4, MAPK6, MAPK7, MAPK8, MAPK9, MAPKAPK2, MAPKAPK3, MAPKAPK5, MARK1, MARK2, MARK3, MARK4, MASP2, MAST2, MAST3, MAST4, MASTL, MATK, MBTPS1, MC5R, MCHR1, MELK, MEP1A, MEP1B, MERTK, MET, METAP1, METAP1D, METAP2, MINK1, MINPP1, MKNK1, MKNK2, MME, MMP12, MMP14, MMP16, MMP17, MMP19, MMP2, MMP25, MMP28, MMP3, MMP8, MOS, MPP1, MPP2, MPP3, MRGPRE, MRGPRX4, MST1, MST1R, MTM1, MTMR1, MTMR2, MTMR3, MTMR4, MTMR6, MTMR7, MTMR8, MTMR9, MTOR, MUSK, MVK, MYLK, MYLK2, MYO3A, MYO3B, N4BP2, NAALADL1, NAALADL2, NAGK, NAPSA, NEK1, NEK11, NEK2, NEK3, NEK4, NEK5, NEK6, NEK7, NEK8, NEK9, NLK, NME1, NME2, NME3, NME4, NME5, NME6, NME7, NPEPPS, NPFFR2, NPY, NPY2R, NRBP1, NRBP2, NRK, NT5C, NT5C1A, NT5C1B, NT5C2, NT5C3A, NT5E, NT5M, NTRK1, NTRK2, NTRK3, NTSR1, NUAK1, NUAK2, NUCKS1, NUDT1, NUDT11, NUDT12, NUDT14, NUDT15, NUDT2, NUDT3, NUDT4, NUDT5, NUDT9, NUP62, OCRL, OPN1MW, OPN1SW, OPN3, OPRK1, OPRM1, OR1A1, OSGEPL1, OSR1, OVCH1, P2RY14, PA2G4, PACSIN1, PAK1, PAK2, PAK3, PAK4, PAK5, PAK6, PALD1, PAN2, PANK1, PANK2, PANK3, PANK4, PAPPA2, PAPSS1, PAPSS2, PARP11, PASK, PBK, PCK1, PCK2, PCSK1, PCSK4, PCSK5, PCSK6, PCSK7, PCSK9, PDGFRA, PDGFRB, PDGFRL, PDIK1L, PDK1, PDK2, PDK3, PDK4, PDP1, PDP2, PDPK1, PDXK, PEPD, PFKFB1, PFKFB2, PFKFB3, PFKFB4, PFKL, PFKM, PFKP, PGA5, PGAM1, PGAM2, PGAM4, PGK1, PGK2, PHEX, PHKA1, PHKA2, PHKB, PHKG1, PHKG2, PHPT1, PI4K2A, PI4K2B, PI4KA, PI4KB, PIK3C2A, PIK3C2B, PIK3C2G, PIK3C3, PIK3CA, PIK3CB, PIK3CD, PIK3CG, PIK3R1, PIK3R2, PIK3R3, PIK3R4, PIK3R5, PIKFYVE, PIM1, PIM2, PIM3, PINK1, PIP4K2A, PIP4K2B, PIP4K2C, PIP5K1A, PIP5K1B, PIP5K1C, PIP5KL1, PITRM1, PKIA, PKIB, PKLR, PKM, PKMYT1, PKN1, PKN2, PKN3, PLAU, PLGLB1, PLK1, PLK2, PLK3, PLK4, PLPP1, PLPP2, PLPP3, PLPP4, PLPP6, PLPPR4, PMPCB, PMVK, PNCK, PNKP, PON1, PON2, PPEF1, PPEF2, PPFIA1, PPFIA2, PPFIA3, PPFIA4, PPFIBP2, PPM1A, PPM1B, PPM1D, PPM1E, PPM1F, PPM1G, PPM1H, PPM1J, PPM1L, PPP1CA, PPP1CB, PPP1CC, PPP1R12A, PPP1R12B, PPP1R12C, PPP1R13B, PPP1R14B, PPP1R15B, PPP1R16B, PPP1R1A, PPP1R1B, PPP1R1C, PPP1R2, PPP1R3A, PPP1R3C, PPP1R3D, PPP1R7, PPP1R8, PPP2CA, PPP2CB, PPP2R1A, PPP2R1B, PPP2R2A, PPP2R2B, PPP2R2C, PPP2R2D, PPP2R3A, PPP2R3B, PPP2R5A, PPP2R5B, PPP2R5C, PPP2R5D, PPP2R5E, PPP3CA, PPP3CB, PPP3CC, PPP3R1, PPP3R2, PPP4C, PPP4R1, PPP5C, PPP6C, PPTC7, PREP, PRKAA1, PRKAA2, PRKAB1, PRKAB2, PRKACA, PRKACB, PRKACG, PRKAG1, PRKAG2, PRKAG3, PRKAR1A, PRKAR1B, PRKAR2A, PRKAR2B, PRKCA, PRKCB, PRKCD, PRKCE, PRKCG, PRKCH, PRKCI, PRKCQ, PRKCSH, PRKCZ, PRKD1, PRKD2, PRKD3, PRKDC, PRKG1, PRKG2, PRKX, PRLHR, PRP4K, PRPS1, PRPS1L1, PRPS2, PRSS1, PRSS12, PRSS23, PRSS27, PRSS38, PRSS48, PRSS8, PRTN3, PSKH1, PSKH2, PSMA3, PSMA4, PSMA5, PSMB1, PSMB2, PSMB3, PSMB4, PSMB9, PSMD9, PSPH, PTEN, PTGIR, PTH2R, PTK2, PTK2B, PTK6, PTK7, PTP4A1, PTP4A2, PTP4A3, PTPA, PTPDC1, PTPMT1, PTPN1, PTPN11, PTPN12, PTPN13, PTPN14, PTPN18, PTPN2, PTPN21, PTPN22, PTPN23, PTPN3, PTPN4, PTPN5, PTPN6, PTPN7, PTPN9, PTPRA, PTPRB, PTPRC, PTPRD, PTPRE, PTPRF, PTPRG, PTPRH, PTPRJ, PTPRK, PTPRM, PTPRN, PTPRN2, PTPRO, PTPRR, PTPRS, PTPRT, PTPRU, PTPRZ1, PVR, PXK, RAF1, RBKS, RBP3, RELA, RELN, REN, RET, RFK, RHBDL2, RIOK1, RIOK2, RIOK3, RIPK1, RIPK2, RIPK3, RIPK4, RNASEL, RNF128, RNF133, RNF148, RNF149, RNF167, RNGTT, ROCK1, ROCK2, ROR1, ROR2, ROS1, RPS6KA1, RPS6KA2, RPS6KA3, RPS6KA4, RPS6KA5, RPS6KA6, RPS6KB1, RPS6KB2, RPS6KC1, RPS6KL1, RXFP3, RYK, S1PR2, SACM1L, SBF1, SBK1, SCYL1, SCYL3, SEC11A, SEC11C, SEC16A, SENP1, SENP3, SENP5, SENP6, SENP8, SERPINB12, SERPIND1, SERPINF1, SET, SGK1, SGK2, SGK3, SGPP1, SGPP2, SHH, SHPK, SIK2, SIRPA, SKAP1, SLK, SMG1, SMO, SNRK, SPCS3, SPEG, SPG7, SPHK1, SPHK2, SPPL2C, SPPL3, SRC, SRMS, SRP72, SRPK1, SRPK2, SRPK3, SSH1, SSH2, SSH3, SSTR5, STK10, STK11, STK16, STK17A, STK17B, STK24, STK25, STK3, STK31, STK32A, STK32B, STK32C, STK33, STK35, STK36, STK38, STK38L, STK39, STK4, STRADA, STRADB, STYK1, STYX, STYXL1, SUPT16H, SYK, SYNJ1, SYNJ2, TAAR2, TAAR9, TAB1, TAF1, TAF1L, TAOK3, TBK1, TEC, TEK, TESK1, TESK2, TEX14, TFR2, TFRC, TGFBR1, TGFBR2, TGFBR3, THNSL1, THOP1, THTPA, TIMM50, TINAG, TJP2, TK2, TLK1, TLK2, TLL1, TLL2, TMPRSS11D, TMPRSS15, TMPRSS3, TNIK, TNK1, TNK2, TNNI3K, TNS3, TP53RK, TPK1, TPSG1, TPTE, TPTE2, TRIB1, TRIB2, TRIB3, TRIO, TRPM6, TRPM7, TSKS, TSSK2, TSSK3, TSSK6, TTBK1, TTBK2, TTK, TWF1, TWF2, TYK2, TYRO3, TYSND1, UCHL5, UCK1, UCKL1, UFD1, UHMK1, ULK1, ULK2, ULK4, UQCRC2, USP10, USP12, USP13, USP20, USP21, USP24, USP26, USP29, USP32, USP33, USP34, USP36, USP4, USP45, USP47, USP6, USP7, USP8, USP9X, VN1R4, VRK1, VRK2, VRK3, WBP11, WEE1, WHR1, WNK1, WNK2, WNK3, WNK4, XPNPEP2, XPR1, XYLB, YES1, YME1L1, ZAP70, ZMPSTE24, ZNRF4
Column: 41467_2019_10446_MOESM4_ESM.xlsx-Sheet2-Gene_name
Caption: Candidate spindle positioning genes were identified using a step-wise procedure (Fig. 2a, Supplementary Data **1**)  Supplementary Data 1

Paper: PMC6599018
